Paper: PMC3883643
Source: Rummagene, which extracts columns of genes from supplementary tables. Genes are given as human symbols even where the study used another organism, and not in the table's order.

Column: pbio.1001759.s002.xlsx-Sheet1-Unnamed_1
Caption: compared to poly IC-stimulated DCs with single or pooled negative controls (Tables S1 and **S2**)  List of core enriched genes (GSEA) of all pathways in Figure 2 . Table displays the list of genes in each pathway that were core enriched in negative controls (pooled) compared to poly IC-treated WT DCs. Fold changes are indicated as FC and p-values adjusted with Benjamini-Hochberg method as adj Pval. In addition, the FC and Pval of genes when compared to steady state, single, negative controls, are also shown.(XLSX)  Click here for additional data file
Genes (96): SWAP70, CCND2, AKT3, IFIH1, TRAF6, FAS, KLRK1, TBK1, HMOX1, JAK3, TRAFD1, IFNAR2, TAP1, ATP6V1D, IRF7, CTSS, NFKB2, IRF1, TRAF3, PDCD1LG2, RELB, CD86, TNFAIP3, IFNA14, IRGM, TRAF1, GBP5, PSMA5, CXCL10, NFKBIA, GBP2, TAPBP, CD69, IKBKE, ADAR, PSMB9, TAPBPL, CD40, STAT2, CCR7, IFNA5, CSF2, BCL3, TRAF2, PTK2B, EHD1, JAK1, BST2, TYK2, CD274, IFNB1, RIGI, CD70, OAS3, BIRC2, STAT3, IL10, JAK2, OAS2, PSMB8, IL15, IFI35, NFKBIE, CEBPB, ICOS, MAP3K14, IL18, IFITM1, IFIT2, CCR5, IFIT3, IL10RA, NECTIN2, LAMP2, ISG15, MX1, IRF9, GBP6, PSMB10, GBP4, USP18, OASL, CD14, CCND3, IFITM3, ISG20, LTA, TAP2, CD80, UBA7, MX2, TANK, STAT1, IL6, SOCS3, IFNA6

Column: pbio.1001759.s003.xlsx-Sheet1-Unnamed_1
Caption: top pathways unregulated in IFNAR−/− were associated with cell metabolism, e.g., OXPHOS (Figure 3B; **Table S3**)  Core enriched genes (GSEA) of all pathways in Figure 3 . Table displays the list of genes that were core enriched in each pathway after GSEA analysis and their fold change (FC) and p-value.(XLSX)  Click here for additional data file
Genes (218): DARS1, COXFA4, RPL36AL, PFKL, COX7C, COX4I1, RPL3, RPIA, RPL24, ADA, POLR1H, NDUFA7, POLD2, ATP5F1E, PPOX, HEBP1, DLAT, COX6A1, GUK1, NDUFB10, ACO1, RPL21, PRIM1, NDUFB6, EPRS1, RPS5, PGM3, HARS2, NDUFS2, COX5B, RPS11, UGT1A10, UMPS, RPS3A, RPL18, NDUFS6, IDH3G, RPL37, RPL19, RARS1, NDUFA6, RPL23A, AK2, UQCR11, HAGH, NUDT2, NDUFC2, NDUFB8, ATP5MC3, NDUFS7, ALDH2, ME2, RPS10, POLR3K, ATP5F1C, UQCRB, COX10, RPS26, TALDO1, NDUFC1, ALAS1, NDUFV1, NDUFA10, CTPS1, ACO2, COX8A, RPS13, ALDOC, RPL14, CMPK1, DHODH, APRT, RPL6, SDHB, PPA2, VARS1, RPS21, TXNRD2, ALAD, RPL35A, ATP5MF, RPL27, NME1, TKT, PGD, DTYMK, RPL38, AK3, NDUFV2, RPS2, NDUFB2, PKM, PRIM2, MGST1, MGST3, ATP5F1D, NME4, ANPEP, NDUFA5, NDUFS8, SUCLG2, SDHD, ACLY, RPL28, NDUFA2, ATP5MC2, NDUFB7, BLVRA, NDUFS3, NT5M, RPL29, MDH2, DCTD, ATIC, GLO1, RPL9, GRHPR, GSTP1, UQCRC2, GCLM, ATP5PO, FTH1, NDUFA1, PAPSS1, COX7A2, RPS25, RPL36A, ENTPD4, RPS15A, RRM1, RPL12, ATP5MC1, IDH2, TK1, GSTZ1, SDHC, UROD, IMPDH2, RRM2, ADK, PGLS, POLR2J, ATP5PF, FARSB, OPLAH, IDH3A, GPX1, RPL31, RPS3, NME6, ADSL, ADCY9, GSTM1, CAD, POLR2H, UCK2, HP, GSS, FAU, COX7A1, NDUFA3, RPS16, BLVRB, POLA2, GSTK1, RPL30, RPS8, ENTPD6, NUDT5, AMPD2, ATP5PB, GART, CYC1, POLR2K, PRPS2, ATP5MG, IARS1, RPL35, UQCRH, RPS7, ENTPD5, NDUFA8, H6PD, POLR3H, POLR2I, NME2, UQCRC1, PDHA1, ADSS1, POLR3G, RBKS, NDUFAB1, RPL13A, RPL41, RPS12, ENPP1, ALDOA, GDA, NARS1, PDE2A, LARS1, NDUFB4, NADK, RPS6, COX5A, POLD4, NDUFA9, ACAT2, ATP5PD, NFE2, RPL37A, COX6C, IDH3B, GMPR2, COX7B, PPA1, NDUFB5, GSTM5
